Paper: PMC10112521
Source: Rummagene, which extracts columns of genes from supplementary tables. Genes are given as human symbols even where the study used another organism, and not in the table's order.

Column: Table4.XLSX-agonist_fits-spid; Table5.XLSX-antagonist_fits-spid
Caption: Click here for additional data file
Genes (10): CYP2C8 CYP2J2 CYP2B6 CYP2C9 CYP2A6 CYP2D6 CYP2E1 CYP2C19 CYP1A2 CYP3A4
